Gene lists read by software from the paper's tables and supplementary files (Rummagene). Names were converted to human gene symbols, whatever the organism studied; row order is not kept.

Genes (35): AGFG2, ALDH1A2, ALDH1A3, ANP32E, AP2S1, APLP2, CALU, CDH11, CLEC11A, COPS8, EPHA4, FKBP10, GPR20, IBA57, ISYNA1, ITGA4, LARP7, LBH, LOXL2, LY6H, MSI2, NKIRAS1, NME7, NPR3, PAM, PFKM, PLXDC1, ROBO1, SMYD4, SOWAHC, SPRY4, STIM2, TK1, TSPYL5, UBFD1
Column: mmc4.xlsx-Table_S1D-Unnamed_1

Genes (176): AADAC, ABCC3, ABHD6, ABLIM1, ACE2, ACSS2, ADH1B, ADH1C, ADIRF, AGR2, AGR3, AHNAK, AKR1B10, AKR1C3, AKR7A3, ALDH3A1, ALDH3A2, ALDH6A1, ALDOB, AOC1, AP1M2, ARRB2, ARSD, BACE2, BCL2L15, CAMSAP3, CAPN13, CD36, CDH1, CDHR2, CDHR5, CENPV, CGN, CKB, CKM, CKMT2, CLC, CLIC6, CLMN, COBLL1, COL6A5, COXFA4L3, CPA3, CRIP1, CTH, CTSH, CYP2S1, CYP3A5, CYSTM1, DDAH1, DENND2D, DEPTOR, DHRS11, DSC2, EPB41L4B, EPCAM, EPPK1, EPS8L2, F11R, FABP1, FAM3B, FLNB, FRZB, GALNT3, GALNT5, GATA4, GBA3, GCHFR, GDA, GHRL, GPD1, GPRC5A, GPT2, GSDMB, HDHD3, HGD, HIP1R, HKDC1, HMGCS2, HOOK2, HSD11B2, HSD17B2, IDH2, IL18, IL1RN, IMPA2, IRF6, ISG20, ITGA6, ITGB4, ITLN1, ITPR3, KRT18, KRT19, KRT20, LAD1, LAMA3, LAMB3, LCN2, LGALS2, LGALS4, LLGL2, LPCAT4, MAL2, MAN1A1, MAOB, MAPK13, MGAM, MISP, MME, MTTP, MUC13, MYH11, MYO1A, MYO1E, MYO5B, MYO5C, NBEAL2, NGEF, OCIAD2, PCK1, PDIA2, PDIA5, PDK4, PIGR, PKP2, PKP3, PLEKHA6, PLS1, POF1B, PPP1R1B, PTGR1, PTPRF, PXMP2, RAB11FIP1, RAB27B, RAP1GAP, RBM47, REG1A, RIPK3, S100A10, S100A14, S100A16, S100P, SCGN, SCIN, SDC1, SFN, SIDT2, SLC44A2, SLC5A1, SLC67A1, SMPD3, SMPDL3B, SNTB1, SORBS1, SORBS2, SORD, ST6GALNAC1, STARD10, STK17B, STXBP2, SULT1B1, TJP2, TJP3, TMT1B, TPD52L1, TSPAN15, TSPAN8, UGT2A3, UGT2B7, VAMP8, VIL1, VNN1, XPNPEP2, ZG16
Column: mmc4.xlsx-Table_S1D-Unnamed_7

Genes (116): ABCA12, AK5, ARHGAP24, BPIFB1, BTN3A2, BTN3A3, C16orf89, CADM1, CCKBR, CD9, CKB, CLGN, CMPK2, CTSC, CTTNBP2, CYBRD1, DDX60, DTX4, EIF4E3, EPHA4, EPHX4, EPSTI1, ETV7, F3, FAT1, FCGR2B, FHDC1, FRAS1, FZD3, GAREM1, GBP1, GCH1, GJD3, GKN1, GPR22, GPX3, GRPR, GSN, H1-0, H4C8, HERC6, HLA-B, HLA-C, HSPA12B, IDO1, IFI27, IFI44, IFI44L, IFI6, IFIT1, IFIT2, IFIT3, IGDCC3, IRF1, ISG15, ITGA1, ITGA4, KANK4, KCNJ2, KCNK1, KCNN3, KCTD8, LAMA2, LAP3, LGI2, LTF, LY6E, MAMDC2, MECOM, MMP1, MX1, MYBL1, NPR3, NQO1, NRP1, NTN4, OAS1, PARP9, PCDHB10, PCDHB6, PDLIM3, PDPN, PIK3AP1, PLAAT4, PLOD2, PSCA, PSMB9, PSME2, PTN, RAB17, RAI2, RAMP1, RETREG1, ROBO2, RSAD2, RTP4, S100P, SCN2A, SHROOM3, SKAP2, SLPI, SOCS1, SOX6, SPOCK1, SRPX, SSTR1, STAT1, SYK, TAP1, TCEA3, TOM1L1, TPD52L1, TRPC3, UBE2L6, XAF1, ZG16B
Column: mmc6.xlsx-Table_S3A-DEGs_in_GSE225819

Genes (268): ABCD2, ACSL6, ADAMTS3, ADAMTS5, ADAMTSL3, ADGRB3, AGMO, AGTR1, ALB, AMIGO2, ANKRD18A, ANO5, ANXA13, APOBEC3H, APOL2, APOL3, APOL6, ARHGEF28, ARSI, ASPHD2, ASPM, BATF2, BEX1, BEX2, BEX5, BHLHE41, BMP8A, BST2, BTN3A1, BTN3A2, BUB1B, C2CD4A, CA9, CACNA1D, CACNA1H, CADM1, CALHM6, CBS, CCDC110, CCDC160, CCL5, CCL8, CCN6, CCNO, CD109, CD160, CD24, CD247, CD274, CD300A, CD300C, CD3G, CD5, CD69, CD7, CD74, CD96, CETP, CLCN5, CMPK2, COL2A1, COL8A1, CRYBG2, CSAG2, CTSW, CTTNBP2, CXCL10, CXCR6, CYP1B1, DDX43, DIPK1B, DNAH5, DSG2, DUSP26, ECM1, EGFL6, EOMES, EPHX4, EPSTI1, ERAP2, ERBB4, ETV7, EXOC3L4, EXTL1, EYA2, FABP1, FASLG, FCRL6, FN1, FNDC1, FOXM1, G0S2, GABRA2, GABRB1, GAD1, GBP1, GBP4, GCM1, GCNT1, GDF10, GDF6, GJD3, GLP2R, GMPR, GNLY, GPM6A, GRM4, GZMA, GZMH, GZMK, HERC6, HLA-DPA1, HLA-DPB1, HLA-DQA1, HLA-DRB1, HLA-DRB3, HLA-DRB4, HLA-DRB5, HLA-E, HLA-F, HLF, HOXA10, HOXA11, HOXA13, HOXA9, HOXC4, HOXD8, HPGDS, HSD11B1, IBA57, IDO1, IFI27, IFI44, IFI44L, IFI6, IFIT2, IFIT3, IL15, IL2RB, IL33, INSC, IRF1, ISG15, KANK4, KCNJ12, KCNJ18, KCTD8, KHDRBS2, KIF1A, KIF21A, KIF25, KIF4A, KLRB1, KLRC1, KLRC3, KLRF1, L3MBTL4, LAG3, LAMA2, LAMA3, LAP3, LGALS14, LGI4, LRP1B, LRRC3, LRRC7, LYPD5, MAPK8IP2, MATK, MC4R, MEOX2, MYBPH, MYOC, NKG7, NRG3, NTM, NTNG2, NTRK2, NTSR1, NUDT7, OAS1, OASL, ODAD2, PAK5, PBK, PCDH7, PCLAF, PCLO, PGAP4, PIP5K1B, PLAAT4, PNMA2, POSTN, PPP2R2B, PRDM1, PRF1, PRPH, PRUNE2, PSMB9, PTGDR2, PTGER1, PTHLH, RAB34, RASL12, RGL4, RGN, RIIAD1, RNF150, RNF43, RSAD2, RTP4, SAMD3, SAMD5, SCARA5, SCML4, SCN7A, SEMA3D, SEZ6L2, SGSM1, SH2D1B, SH3GL3, SLC35F3, SLC4A4, SLC9A9, SMC4, SMPD3, SNTB1, SORBS1, SORCS3, SPOCK3, SSTR2, ST6GALNAC5, STAT1, STAT4, STEAP1, STEAP1B, SYNPO2, SYNPR, SYT1, TAFA2, TAP1, TAP2, TENM4, THSD7B, TMEM158, TMEM200A, TMEM229B, TMEM232, TMEM236, TNFSF14, TNNT1, TRPC3, TSPAN13, TTK, TXK, UCHL1, VAMP5, WDR86, WNK2, WNT3, XCL1, XDH, XYLT1, ZBP1, ZFR2, ZNF385B, ZNF683, ZNF831
Column: mmc6.xlsx-Table_S3B-DEGs_in_GSE136755

Genes (221): AASDHPPT, ACSS3, ADRM1, AFAP1, ALDH18A1, ALG5, AP1B1, AP3D1, APP, AQR, ARHGEF7, ARPC5L, ATG16L1, ATP5MG, ATP5PB, ATP6V1F, ATRX, BPNT1, C8orf82, CACYBP, CARM1, CDC42, CDC42BPA, CEP170, CHCHD3, CHD4, CLIP2, CNN2, COG5, COPB1, COPG2, COX7A2, CRNKL1, CSTF3, CUL5, CUTA, CYCS, DDRGK1, DDT, DDX46, DIABLO, DIAPH2, DLD, DNAJC8, DPCD, DPP9, EIF5B, EMC1, EML4, EPRS1, EXOC5, FAHD1, FGA, FIS1, FKBP5, FLOT2, FMR1, FN3KRP, FTL, FTSJ3, FXR1, GALNT2, GART, GATD1, GBP1, GCN1, GIT2, GLRX, GNE, GNG12, GNG2, GOLGA3, GOLGB1, GOLT1B, GPX1, GPX3, GSPT1, H1-10, H1-2, HADHB, HBD, HEATR5B, HMGCL, HSD17B11, HSPA4, HSPD1, HYOU1, IARS2, IFT25, ILF3, IMMT, INTS3, LAMTOR3, LMNB1, MAGT1, MAOA, MCCC1, MCU, MFN1, MGLL, MRPL2, MSH2, MT-CYB, MTREX, NAA15, NAE1, NAT10, NDUFA11, NDUFA2, NDUFA5, NDUFB9, NFIC, NFIX, NHERF2, NIBAN1, NMI, NOL6, NOL9, NOP56, NOP58, NPM1, NUB1, NUDCD3, NUMA1, OGA, OPTN, OXCT1, P4HA1, PAPSS2, PC, PDCD11, PDIA4, PDLIM3, PDLIM7, PDXDC1, PIGS, PIGT, POGLUT3, POLR2A, PPIH, PROCR, PRP4K, PRPF31, PRPF6, PRPF8, PSIP1, PSMA2, PSMB10, PSMC1, PSMD3, PSMD7, PSME2, PTBP1, PTGR1, PWP2, RAD50, RBM3, RECQL, RNASEH2C, ROCK2, RPA3, RPF2, RPL36, RPN2, RPS28, RPS7, RSL1D1, SCCPDH, SDHA, SHMT2, SIRT3, SLC25A24, SLC2A1, SLC75A1, SLK, SMC1A, SNRPA, SNRPG, SRSF11, SRSF2, SRSF9, SSB, SSBP1, ST13, STAG1, SUPT16H, SUPT5H, SYMPK, TACO1, TAMM41, TAPBP, THOP1, THY1, TIMM13, TIMM50, TIMM8A, TM9SF2, TMEM109, TMEM126A, TMTC3, TOP1, TP53BP1, TPK1, TPR, TPT1, TRAPPC8, TRIM21, TSTD1, TUBAL3, UBA3, UQCR10, USP7, VIRMA, VPS13C, VPS4B, WBP2, XPNPEP3, XPO5, XRCC5, ZFR, ZFYVE19
Column: mmc6.xlsx-Table_S3C-DEPs_in_Proteomics_Sun_et_al

Genes (31): BTN3A2, CADM1, CMPK2, CTTNBP2, EPHX4, EPSTI1, ETV7, GBP1, GJD3, HERC6, IDO1, IFI27, IFI44, IFI44L, IFI6, IFIT2, IFIT3, IRF1, ISG15, KANK4, KCTD8, LAMA2, LAP3, OAS1, PLAAT4, PSMB9, RSAD2, RTP4, STAT1, TAP1, TRPC3
Column: mmc6.xlsx-Table_S3D-Common_DEGs_in_GSE225819_and_GSE136755

Genes (80): ACIN1, ALYREF, AQR, CAPRIN1, CENPC, CPSF1, CPSF2, CPSF3, CPSF4, CPSF6, CPSF7, CSTF2, CSTF2T, CTCF, DDX3X, DDX54, DGCR8, DHX36, DROSHA, EIF3A, EIF4A3, ELAVL1, ELAVL3, EWSR1, EXOSC10, FBL, FIP1L1, FTO, FUS, G3BP1, GRWD1, HNRNPA2B1, HNRNPC, HNRNPU, IGF2BP1, IGF2BP2, IGF2BP3, KHDRBS2, KHSRP, LARP4B, LIN28B, METTL1, NOP58, NUDT16L1, NUDT21, NXF1, POLR2A, PRPF8, PUM2, RBFOX2, RBM10, RBM15, RBM15B, RBM20, RBM39, RBM4, RBMX, RBPMS, RC3H1, RNF10, RNPS1, RTCB, SCAF4, SCAF8, SOX2, SRRM4, SRSF1, SRSF7, TARDBP, TIA1, TRA2A, TRA2B, U2AF1, U2AF2, WDR33, WDR4, YBX1, YTHDC1, YTHDF1, YTHDF3
Column: mmc9.xlsx-Table_S6A-RBP_targeting_LARP7_in_ENCORI

Genes (722): A2M, AAMDC, ABCB6, ABHD17A, ABLIM1, ABTB2, ACADM, ACSM3, ACTB, ACTG1, ACTN4, ACTR3B, ACTR5, ADAM10, ADAMTS14, ADAMTSL4, ADGRL1, AFMID, AFP, AGRN, AGT, AHNAK, AHSG, AKAP12, AKR1C1, ALB, ALDH4A1, ALDOA, ALG9, AMBP, ANKLE2, ANKRD13A, ANKRD30BL, ANP32B, AP1G1, AP5B1, APLP2, APMAP, APOA1, APOA2, APOB, APOE, APOH, ARFGAP1, ARHGAP42, ARHGDIA, ARID3A, ARL6IP1, ARNT, ASGR2, ASPSCR1, ATAD3B, ATE1, ATF2, ATF4, ATF5, ATG16L1, ATP1A1, ATP2B4, ATP5F1B, ATP5IF1, ATP5MC2, ATP5MC3, ATP6AP1, ATP6V0C, ATP6V0E1, ATP8B2, ATXN2L, AXIN2, B4GALNT4, BAG4, BBX, BCAR3, BCL2L2-PABPN1, BLTP3A, BMAL1, BPIFB2, BRD4, BSG, C1orf226, C22orf39, C3, C8orf74, CABIN1, CACHD1, CADM1, CALM3, CALR, CALU, CANX, CARD11, CAVIN4, CBFA2T3, CCAR1, CCDC200, CCDC91, CCNB1IP1, CCNL2, CD74, CDH1, CDH8, CDK6, CDKN1B, CDR2, CEP295, CERS6, CFL1, CHD3, CHD8, CHDH, CHST13, CHTF18, CIRBP, CKAP5, CKB, CLASP1, CLCN7, CLOCK, CLU, CLUH, CNOT1, COL18A1, COL27A1, COMT, COPB2, COX8A, CP, CPNE1, CRKL, CSKMT, CST3, CTNNA3, CTNNB1, CTR9, CTSB, CTSH, CWF19L1, D2HGDH, DAB2IP, DARS1, DAZAP1, DDC, DDIT4, DDOST, DFFA, DGCR8, DHCR24, DHCR7, DHFR, DHRS2, DIPK1A, DLG2, DNAJC1, DNM2, DOCK4, DOP1B, DPCD, DPH7, DSP, DST, DSTN, DTL, DVL1, DYNLL2, DYRK1A, E2F4, E2F7, EEF1A1, EEF1B2, EEF1E1, EEF2, EGFL7, EIF1, EIF1AX, EIF3A, EIF3B, EIF4A1, EIF4A2, EIF4G1, EIF4G2, EIF5, EIF5A, ELMO2, ELOF1, EMC1, ENO1, ENPP1, ENPP3, ENTPD6, EP300, EPB41L2, EPB41L4A, EPCAM, ERC2, ERCC6L2, ERICH1, ERP29, EXOC7, F2, FABP1, FAM110B, FAM178B, FAM53B, FARP1, FARSA, FASN, FASTK, FASTKD4, FAT1, FAU, FBL, FCHSD2, FDFT1, FGA, FGB, FGG, FHIT, FLNA, FLNB, FMC1, FMC1-LUC7L2, FN1, FNBP1, FNDC3A, FNDC3B, FNIP2, FRMPD4, FSCN1, FTH1, FTL, FUS, FZD6, GADD45A, GALNT5, GANAB, GAPDH, GAS2, GATA1, GCNT1, GIGYF1, GLB1, GLG1, GLUL, GMPR, GNB1, GNL3, GOLGA1, GOLGA2, GPC3, GPR39, GPS2, GRIN2B, GSE1, GSN, GSTO1, GSTP1, GTF2A1, GTF2IRD1, GTPBP2, H1-2, H1-4, H2AC11, H2AC12, H2AC13, H2AC17, H2AC6, H2BC8, H3-3B, H3C12, H3C14, H3C15, H3C2, H4C1, H4C11, H4C12, H4C5, HBA1, HBA2, HBE1, HBG1, HBG2, HBM, HBZ, HCFC1, HDLBP, HECTD4, HERPUD2, HFM1, HIRA, HLF, HMGA1, HMGB3, HMGCS1, HNRNPA0, HNRNPA2B1, HNRNPAB, HNRNPD, HNRNPF, HNRNPH1, HNRNPL, HNRNPLL, HNRNPM, HNRNPU, HS6ST1, HSP90AB1, HSP90B1, HSPA5, HSPA8, HSPA9, HSPB1, IARS1, ICAM1, ICAM5, IDH1, IER2, IGF2, IGF2BP1, IGF2R, IKBKB, IL1RAP, INS-IGF2, INTS4, IPO7, IQSEC1, IRF2BP2, ISYNA1, ITIH2, ITPR1, JUN, JUND, KANSL2, KAT6A, KCNN2, KCTD17, KCTD19, KDELR1, KHDC4, KHSRP, KIAA0825, KIF24, KIF5C, KIF9, KLHL24, KPNA4, L3MBTL4, LAMA5, LAMB1, LAMP1, LAPTM4A, LARP1, LARP4, LBHD1, LDB1, LIPC, LOC112694756, LRRTM3, LSM14B, LUC7L2, LYPLAL1, LYZ, LZTR1, MAML2, MAN1A1, MAN2A1, MAP1LC3B, MAP3K4, MAP4K4, MAPK1, MATN3, MAZ, MBD2, MBNL3, MCF2L, MCL1, MCM7, MED13L, MED15, MED24, MGST2, MICALL1, MICALL2, MICOS10, MKNK2, MLXIP, MLXIPL, MMP15, MPP1, MRNIP, MRPL3, MRPL48, MTMR2, MTSS2, MUC17, MYADM, MYLIP, MYO18B, MZT2B, NAP1L1, NARF, NAT14, NBEAL2, NCAPD2, NCKAP5, NCLN, NDNF, NFATC2, NFIA, NHSL3, NID1, NKD1, NMNAT1, NMNAT3, NOP53, NOP56, NOP58, NOP9, NOTUM, NPNT, NSD2, NT5DC1, NUCKS1, NUCLEOLIN, NUP214, NUS1, OAZ1, ODC1, OGA, OGT, OPLAH, OSBPL1A, OTOGL, OVOL2, P4HB, PABPC1, PABPC4, PABPN1, PARP16, PCBD2, PCBP2, PCF11, PDIA3, PDIA4, PDIA6, PEG10, PEMT, PFKFB3, PFN1, PGC, PGGHG, PHB2, PHC2, PHKB, PI4KA, PICALM, PID1, PIEZO1, PIM1, PKM, PKP4, PLBD1, PLCB1, PLCG2, PLEC, PLEKHA7, PLEKHB2, PLOD2, PLS1, PLXNB2, PNN, POFUT3, PPAN, PPAN-P2RY11, PPEF2, PPP1CB, PPP1CC, PPP1R15A, PPP2CB, PPP2R5C, PRIM2, PRKCA, PRMT1, PRMT5, PRNP, PRPF39, PRTFDC1, PSAP, PSMG4, PTBP1, PTCD3, PTGES3, PTK7, PTMA, PTOV1, PTPRF, PTPRT, PTTG1IP, PUM1, PYCR2, QPRT, RAB3GAP2, RABGGTB, RACK1, RAD9A, RALGAPA1, RANBP1, RBM39, RBMX, RBP4, RC3H2, RCC1, RELN, RERE, RFC1, RNF149, RNF31, RNF43, RNPS1, RPL10, RPL12, RPL13, RPL13A, RPL14, RPL17, RPL17-C18orf32, RPL18, RPL18A, RPL21, RPL23, RPL23A, RPL27A, RPL28, RPL3, RPL30, RPL32, RPL35, RPL36, RPL37, RPL39, RPL4, RPL5, RPL7A, RPL8, RPLP1, RPLP2, RPS11, RPS12, RPS13, RPS14, RPS16, RPS19, RPS2, RPS20, RPS23, RPS3, RPS3A, RPS5, RPS8, RPSA, RRBP1, RRM2, RRP1, RSF1, RTN3, RTN4, RYR2, SAP130, SCAPER, SCD, SDF2L1, SDF4, SEC14L1, SEC31A, SELENOP, SEMA3B, SEMA4C, SEMA4G, SEMA6D, SENP6, SERBP1, SERHL2, SERPINA1, SERPINA3, SERPINF1, SET, SF3B3, SH2B1, SHCBP1L, SIK2, SIL1, SLC12A9, SLC1A5, SLC25A1, SLC25A28, SLC25A3, SLC2A1, SLC2A8, SLC37A3, SLC38A2, SLC39A11, SLC39A14, SLC3A2, SLC6A8, SLC7A9, SLCO5A1, SMARCC1, SMC2, SMIM1, SMYD3, SND1, SNRNP70, SNRPB, SNX5, SORCS1, SORCS2, SOS2, SOX12, SPIN1, SPN, SPP1, SPTBN1, SRPRA, SRRM2, SRSF4, SRSF5, SSR1, SSR4, ST8SIA6, STAG1, STT3B, SWAP70, SYCP2L, TAF1D, TASOR2, TBC1D14, TBC1D22A, TBC1D8, TBCD, TCP1, TECPR2, TEX11, TEX264, TF, TGFBR3, TLE3, TLE5, TM4SF1, TM7SF3, TM9SF4, TMC6, TMC7, TMED10, TMEM107, TMEM259, TMEM50A, TMSB4X, TMTC2, TNFRSF10B, TNFRSF21, TNPO2, TOMM20, TOMM40, TOP2B, TOP3B, TP73, TPI1, TPT1, TRA2B, TRIM28, TRIO, TRPM6, TRRAP, TSHZ2, TSR1, TTYH3, TUBA1B, TUBB4B, TXNDC5, TXNIP, TXNL4A, UBAC2, UBAP2, UBASH3B, UBE2G1, UBE2K, UBE2M, UBE3D, UBXN7, UCHL5, UGGT2, UNC45B, UNKL, UQCC1, USP13, USP37, USP53, UTRN, VASP, VEGFA, VIM, VMP1, VPS13B, WAPL, WARS1, WDR1, WDR43, WDR6, WDR74, WNK1, XPO1, XXYLT1, YARS1, YDJC, YIF1B, ZDHHC9, ZFAND6, ZFPM1, ZMIZ1, ZNF133, ZNF148, ZNF277, ZNF773, ZYX
Column: mmc9.xlsx-Table_S6B-Unnamed_1

Genes (732): A2M, AAMDC, ABCB6, ABHD17A, ABLIM1, ABTB2, ACADM, ACSM3, ACTB, ACTG1, ACTN4, ACTR3B, ACTR5, ADAM10, ADAMTS14, ADAMTSL4, ADGRL1, AFMID, AFP, AGRN, AGT, AHNAK, AHSG, AKAP12, AKR1C1, ALB, ALDH4A1, ALDOA, ALG9, AMBP, ANKLE2, ANKRD13A, ANKRD30BL, ANP32B, AP1G1, AP5B1, APLP2, APMAP, APOA1, APOA2, APOB, APOE, APOH, ARFGAP1, ARHGAP42, ARHGDIA, ARID3A, ARL6IP1, ARNT, ASGR2, ASPSCR1, ATAD3B, ATE1, ATF2, ATF4, ATF5, ATG16L1, ATP1A1, ATP2B4, ATP5F1B, ATP5IF1, ATP5MC2, ATP5MC3, ATP6AP1, ATP6V0C, ATP6V0E1, ATP8B2, ATXN2L, AXIN2, B4GALNT4, BAG4, BBX, BCAR3, BCL2L2-PABPN1, BLTP3A, BMAL1, BPIFB2, BRD4, BSG, C1orf226, C22orf39, C3, C8orf74, CABIN1, CACHD1, CADM1, CALM3, CALR, CALU, CANX, CARD11, CAVIN4, CBFA2T3, CCAR1, CCDC200, CCDC91, CCNB1IP1, CCNL2, CD74, CDH1, CDH8, CDK6, CDKN1B, CDR2, CEP295, CERS6, CFL1, CHD3, CHD8, CHDH, CHST13, CHTF18, CIRBP, CKAP5, CKB, CLASP1, CLCN7, CLOCK, CLU, CLUH, CNOT1, COL18A1, COL27A1, COMT, COPB2, COX8A, CP, CPNE1, CRKL, CSKMT, CST3, CTNNA3, CTNNB1, CTR9, CTSB, CTSH, CWF19L1, D2HGDH, DAB2IP, DARS1, DAZAP1, DDC, DDIT4, DDOST, DFFA, DGCR8, DHCR24, DHCR7, DHFR, DHRS2, DIPK1A, DLG2, DNAJC1, DNM2, DOCK4, DOP1B, DPCD, DPH7, DSP, DST, DSTN, DTL, DVL1, DYNLL2, DYRK1A, E2F4, E2F7, EEF1A1, EEF1B2, EEF1E1, EEF2, EGFL7, EIF1, EIF1AX, EIF3A, EIF3B, EIF4A1, EIF4A2, EIF4G1, EIF4G2, EIF5, EIF5A, ELMO2, ELOF1, EMC1, ENO1, ENPP1, ENPP3, ENTPD6, EP300, EPB41L2, EPB41L4A, EPCAM, ERC2, ERCC6L2, ERICH1, ERP29, EXOC7, F2, FABP1, FAM110B, FAM178B, FAM53B, FARP1, FARSA, FASN, FASTK, FASTKD4, FAT1, FAU, FBL, FCHSD2, FDFT1, FGA, FGB, FGG, FHIT, FLNA, FLNB, FMC1, FMC1-LUC7L2, FN1, FNBP1, FNDC3A, FNDC3B, FNIP2, FRMPD4, FSCN1, FTH1, FTL, FUS, FZD6, GADD45A, GALNT5, GANAB, GAPDH, GAS2, GATA1, GCNT1, GIGYF1, GLB1, GLG1, GLUL, GMPR, GNB1, GNL3, GOLGA1, GOLGA2, GPC3, GPR39, GPS2, GRIN2B, GSE1, GSN, GSTO1, GSTP1, GTF2A1, GTF2IRD1, GTPBP2, H1-2, H1-4, H2AC11, H2AC12, H2AC13, H2AC17, H2AC18, H2AC19, H2AC6, H2BC8, H3-3B, H3C12, H3C14, H3C15, H3C2, H4C1, H4C11, H4C12, H4C5, HBA1, HBA2, HBE1, HBG1, HBG2, HBM, HBZ, HCFC1, HDLBP, HECTD4, HERPUD2, HFM1, HIRA, HLF, HMGA1, HMGB3, HMGCS1, HNRNPA0, HNRNPA2B1, HNRNPAB, HNRNPD, HNRNPF, HNRNPH1, HNRNPL, HNRNPLL, HNRNPM, HNRNPU, HS6ST1, HSP90AB1, HSP90B1, HSPA5, HSPA8, HSPA9, HSPB1, IARS1, ICAM1, ICAM5, IDH1, IER2, IGF2, IGF2BP1, IGF2R, IKBKB, IL1RAP, INS-IGF2, INTS4, IPO7, IQSEC1, IRF2BP2, ISYNA1, ITIH2, ITPR1, JUN, JUND, KANSL2, KAT6A, KCNN2, KCTD17, KCTD19, KDELR1, KHDC4, KHSRP, KIAA0825, KIF24, KIF5C, KIF9, KLHL24, KPNA4, L3MBTL4, LAMA5, LAMB1, LAMP1, LAPTM4A, LARP1, LARP4, LBHD1, LDB1, LIPC, LRRTM3, LSM14B, LUC7L2, LYPLAL1, LYZ, LZTR1, MAML2, MAN1A1, MAN2A1, MAP1LC3B, MAP3K4, MAP4K4, MAPK1, MATN3, MATR3, MAZ, MBD2, MBNL3, MCF2L, MCL1, MCM7, MED13L, MED15, MED24, MGST2, MICALL1, MICALL2, MICOS10, MKNK2, MLXIP, MLXIPL, MMP15, MPP1, MRNIP, MRPL3, MRPL48, MT-ATP6, MT-CO1, MT-CO2, MT-CO3, MT-CYB, MT-ND4, MT-ND5, MTMR2, MTSS2, MUC17, MYADM, MYLIP, MYO18B, MZT2B, NAP1L1, NARF, NAT14, NBEAL2, NBL1, NCAPD2, NCKAP5, NCLN, NDNF, NFATC2, NFIA, NHSL3, NID1, NKD1, NMNAT1, NMNAT3, NOP53, NOP56, NOP58, NOP9, NOTUM, NPNT, NSD2, NT5DC1, NUCKS1, NUCLEOLIN, NUP214, NUS1, OAZ1, ODC1, OGA, OGT, OPLAH, OSBPL1A, OTOGL, OVOL2, P4HB, PABPC1, PABPC4, PABPN1, PARP16, PCBD2, PCBP2, PCF11, PDIA3, PDIA4, PDIA6, PEG10, PEMT, PFKFB3, PFN1, PGC, PGGHG, PHB2, PHC2, PHKB, PI4KA, PICALM, PID1, PIEZO1, PIM1, PKM, PKP4, PLBD1, PLCB1, PLCG2, PLEC, PLEKHA7, PLEKHB2, PLOD2, PLS1, PLXNB2, PNN, POFUT3, PPAN, PPAN-P2RY11, PPEF2, PPP1CB, PPP1CC, PPP1R15A, PPP2CB, PPP2R5C, PRIM2, PRKCA, PRMT1, PRMT5, PRNP, PRPF39, PRTFDC1, PSAP, PSMG4, PTBP1, PTCD3, PTGES3, PTK7, PTMA, PTOV1, PTPRF, PTPRT, PTTG1IP, PUM1, PYCR2, QPRT, RAB3GAP2, RABGGTB, RACK1, RAD9A, RALGAPA1, RANBP1, RBM39, RBMX, RBP4, RC3H2, RCC1, RELN, RERE, RFC1, RNF149, RNF31, RNF43, RNPS1, RPL10, RPL12, RPL13, RPL13A, RPL14, RPL17, RPL17-C18orf32, RPL18, RPL18A, RPL21, RPL23, RPL23A, RPL27A, RPL28, RPL3, RPL30, RPL32, RPL35, RPL36, RPL37, RPL39, RPL4, RPL5, RPL7A, RPL8, RPLP1, RPLP2, RPS11, RPS12, RPS13, RPS14, RPS16, RPS19, RPS2, RPS20, RPS23, RPS3, RPS3A, RPS5, RPS8, RPSA, RRBP1, RRM2, RRP1, RSF1, RTN3, RTN4, RYR2, SAP130, SCAPER, SCD, SDF2L1, SDF4, SEC14L1, SEC31A, SELENOP, SEMA3B, SEMA4C, SEMA4G, SEMA6D, SENP6, SERBP1, SERHL2, SERPINA1, SERPINA3, SERPINF1, SET, SF3B3, SH2B1, SHCBP1L, SIK2, SIL1, SLC12A9, SLC1A5, SLC25A1, SLC25A28, SLC25A3, SLC2A1, SLC2A8, SLC37A3, SLC38A2, SLC39A11, SLC39A14, SLC3A2, SLC6A8, SLC7A9, SLCO5A1, SMARCC1, SMC2, SMIM1, SMYD3, SND1, SNRNP70, SNRPB, SNX5, SORCS1, SORCS2, SOS2, SOX12, SPIN1, SPN, SPP1, SPTBN1, SRPRA, SRRM2, SRSF4, SRSF5, SSR1, SSR4, ST8SIA6, STAG1, STT3B, SWAP70, SYCP2L, TAF1D, TASOR2, TBC1D14, TBC1D22A, TBC1D8, TBCD, TCP1, TECPR2, TEX11, TEX264, TF, TGFBR3, TLE3, TLE5, TM4SF1, TM7SF3, TM9SF4, TMC6, TMC7, TMED10, TMEM107, TMEM259, TMEM50A, TMSB4X, TMTC2, TNFRSF10B, TNFRSF21, TNPO2, TOMM20, TOMM40, TOP2B, TOP3B, TP73, TPI1, TPT1, TRA2B, TRIM28, TRIO, TRPM6, TRRAP, TSHZ2, TSR1, TTYH3, TUBA1B, TUBB4B, TXNDC5, TXNIP, TXNL4A, UBAC2, UBAP2, UBASH3B, UBE2G1, UBE2K, UBE2M, UBE3D, UBXN7, UCHL5, UGGT2, UNC45B, UNKL, UQCC1, USP13, USP37, USP53, UTRN, VASP, VEGFA, VIM, VMP1, VPS13B, WAPL, WARS1, WDR1, WDR43, WDR6, WDR74, WNK1, XPO1, XXYLT1, YARS1, YDJC, YIF1B, ZDHHC9, ZFAND6, ZFPM1, ZMIZ1, ZNF133, ZNF148, ZNF277, ZNF773, ZYX
Column: mmc9.xlsx-Table_S6B-Unnamed_2

Paper: PMC11867541 (part 2 of 2)
